Source: Rummagene, which extracts columns of genes from supplementary tables. Genes are given as human symbols even where the study used another organism, and not in the table's order.

Genes (11): TNFSF15 CXCL12 CXCL13 BMP2 IL36RN CCL8 CCL28 CCL3 IL17F IL38 INHA
Column: v1.xml-Table_1a-Gene_Symbol

Genes (9): CXCL1 GDF3 TNFSF10 GDF10 CCL2 TGFB3 CCL20 CCL4 CD40LG
Column: v1.xml-Table_1b-Gene_Symbol

Genes (6): CNTN1 MMP13 MMP16 MMP1 CTNND2 MMP7
Column: v1.xml-Table_2-Gene_Symbol

Paper: PMC3804223
